Paper: PMC12455331
Source: Rummagene, which extracts columns of genes from supplementary tables. Genes are given as human symbols even where the study used another organism, and not in the table's order.

Column: DataSheet1.xlsx-总-Unnamed_2
Genes (200): HCRTR1 SLC18A3 IRAK4 CHRM1 PDE1A PRKCE CNR1 PLA2G7 RORC MKNK2 PLCG1 PIK3CA CCNT1 MAPK12 SMYD2 TSPO LCK AKR1B1 IMPDH2 CAPN1 PDE4B IKBKE CTSD PLA2G1B TGFBR1 ADORA3 CACNA1B GRM5 PDE10A MTOR HTR2A PRKCQ ITK NQO2 HTR2C SRC TOP1 TRPV1 F10 S1PR1 PDE4D PDE5A EPHX2 CA2 MMP1 JAK1 GRB2 PTGS2 F2R PDE3B PFKFB3 BRAF FFAR1 AR ALK CDK9 CYP19A1 PGR CFD MET F2 RIPK2 TYRO3 GBA1 APP PIK3CB ERBB2 FKBP5 CCKBR PDE3A CSNK1A1 CACNA1H PIK3CD GLRA1 ABL1 HRAS OPRD1 MCHR1 MERTK PRKCG RIPK3 KLK3 ESR1 SOAT1 MTNR1A ESR2 PYGL FASN PIK3CG TNK2 CDK5 CNR2 SLC5A1 AURKA MMP13 REN CDK4 GPR88 EGFR DRD2 KDR TTL ATP12A CDK7 FGFR3 KIF11 CDK1 EZH2 PRKCH MAPK9 PRKDC CTSB HCK GYS1 SMO S1PR3 CDC25B OPRK1 MAP2K1 CAPN2 HSD11B1 PRKCD SLC6A1 MAPK8 ABCB1 CDK6 HSP90AA1 SCARB1 FGFR2 AKT1 IGF1R PDPK1 KCNA5 NTRK1 JAK2 PGGT1B AKR1B10 ADAM17 MAPK14 AURKB DRD4 NR3C1 CTSL UPP1 SLC16A1 ADORA2A VDR AVPR1A FLT1 CASR FAAH CA1 RPS6KA5 GABRA5 PDE7A JAK3 CA12 CDC25A CXCR2 MAP3K8 TNF FGFR1 BACE1 CSF1R MDM2 CDK2 MTNR1B AMPD2 AXL PLA2G2A PDE4C VHL GLRA2 VAV1 GCK SYK SLC29A1 SLC6A3 LTB4R ADA MAPK1 SLC5A2 KCNH2 GSK3B ADORA2B OPRM1 TACR3 HCRTR2 ADORA1 PDE4A P2RX3 ROS1 SHH MAP3K7 PRKCB TBK1 CA9 FAP CASP3 SLC6A4

Column: DataSheet1.xlsx-Sheet1-gene
Genes (222): CASR ERBB2 HRAS TOP1 TYRO3 TAB1 PRKCB GSK3B ABL1 GBA1 CNR1 MET PDE4A PGGT1B FASN RPS6KA5 JAK1 CCNA2 JAK3 IGF1R SCARB1 TBK1 PRKCG GABRA5 CAPN2 FAAH PSENEN APP VDR SLC18A3 MAPK12 ADORA2B KIF11 FLT1 S1PR1 SYK CDK9 FGFR3 ATP12A CFD SMO PDE10A CA12 ADORA2A CCNE1 PYGL ROS1 DRD2 SMYD2 PDE4D CASP3 PRKDC RORC PDE3B PFKFB3 P2RX3 CA2 UPP1 F10 PGR AXL GCK SLC5A1 CDK5 MAPK14 GYS1 CA9 AKT1 MCHR1 GRM5 NTRK1 VAV1 CHRM1 PIK3CA KCNH2 LTB4R MTOR NCSTN MERTK CXCR2 PDE7A AURKB GPR88 SOAT1 PSEN2 CNR2 SLC29A1 FGFR1 TRPV1 CACNA1B MAPK1 MTNR1B CCNH BACE1 CTSD ADORA3 REN PDPK1 DRD4 CCKBR HCK TNK2 CCNB1 CSF1R F2R APH1A ESR1 F2 FKBP1A MAPK8 FGFR2 OPRD1 MAP3K8 PDE4C CDK5R1 NQO2 PSEN1 CDK6 PLA2G1B MAP3K7 PIK3CG MMP1 CCNE2 KLK3 AR MMP13 SLC5A2 KDR CCNB3 PIK3CB CCNT1 ITK BRAF MTNR1A LCK KCNA5 PLA2G2A CDK1 EZH2 ADAM17 CAPN1 S1PR3 PDE3A AURKA PRKCD PLA2G7 IMPDH2 CDK7 CDK8 HSD11B1 ABCB1 EGFR HCRTR2 HTR2C MAP2K1 CCND3 AKR1B1 OPRK1 SHH ALK EPHX2 MKNK2 CSNK1A1 OPRM1 CCND2 HSP90AA1 PDE1A PDE5A CDC25B IKBKE CA1 MDM2 CDK4 NR3C1 AMPD2 PTGS2 IRAK4 TGFBR1 PDE4B GRB2 CYP19A1 PRKCE FKBP5 CDC25A PIK3CD CTSL APH1B SRC SLC16A1 ADORA1 RIPK3 CCNB2 CCNC ADA SLC6A1 PIK3R1 ESR2 AKR1B10 GLRA2 CTSB VHL FFAR1 RIPK2 CACNA1H PLCG1 HTR2A MAPK9 CDK2 TSPO TTL FAP TACR3 SLC6A4 AVPR1A SLC6A3 TNF PRKCH CCND1 HCRTR1 PRKCQ JAK2 GLRA1

Column: DataSheet1.xlsx-总去重-PLA2G1B
Genes (199): CASR NTRK1 AMPD2 PLA2G7 VAV1 PRKCE JAK1 CTSB GLRA2 PDE1A ADORA1 SLC5A1 PDE3A PDE10A CDC25A ADORA2B MAPK9 SCARB1 ERBB2 MAPK14 JAK3 GPR88 TNF PYGL PLCG1 CA2 PLA2G2A BACE1 ESR2 PDE4D SMO SLC16A1 HSP90AA1 SHH JAK2 PFKFB3 CCKBR LTB4R GRM5 SLC5A2 GSK3B IRAK4 TBK1 PIK3CD HCRTR2 TACR3 TOP1 CACNA1B MDM2 AKR1B10 ESR1 MMP13 PDE4C PIK3CB CFD GCK ABCB1 DRD2 FLT1 ABL1 REN OPRM1 PTGS2 KLK3 EZH2 HTR2A GRB2 SLC6A4 FGFR2 CDK9 MAPK8 APP BRAF AURKA OPRD1 ATP12A MCHR1 PIK3CA PGGT1B CDK7 MAP2K1 PRKDC MTOR FKBP5 AURKB SYK PRKCD CA12 TNK2 PDPK1 HRAS MAP3K8 PDE5A CDK5 F2 TRPV1 ADORA2A F2R AVPR1A CDK1 PGR PDE4A VDR CXCR2 P2RX3 MAPK1 CDK4 DRD4 CSNK1A1 LCK ITK RIPK2 PRKCH CDK6 KCNA5 GLRA1 MTNR1A FASN ALK RIPK3 HCRTR1 AR ADAM17 CAPN2 GBA1 PDE3B RPS6KA5 ADORA3 PDE4B SLC29A1 MET EPHX2 CNR1 FAAH CACNA1H IGF1R OPRK1 PRKCB HCK ROS1 MAP3K7 S1PR1 TGFBR1 AKR1B1 IKBKE FAP S1PR3 EGFR PDE7A KCNH2 CHRM1 TSPO CYP19A1 TYRO3 CCNT1 F10 MAPK12 PRKCG SMYD2 CAPN1 PRKCQ CDC25B CA1 MMP1 TTL CSF1R SLC18A3 CTSL IMPDH2 KIF11 SLC6A3 NR3C1 CTSD MKNK2 CA9 ADA FFAR1 SRC FGFR3 GYS1 SOAT1 MERTK CNR2 NQO2 SLC6A1 MTNR1B HTR2C CDK2 KDR AXL VHL PIK3CG AKT1 CASP3 UPP1 FGFR1 RORC GABRA5 HSD11B1

Column: DataSheet1.xlsx-8β-ethoxy_atractylenolide_Ⅲ-Unnamed_1
Genes (90): NAT1 MAPK10 HTR2A MAPK14 SLC6A2 AURKA RIPK1 HCRTR2 KCNK3 PYGL HDAC1 MAPK8 KCNH2 TTL PDE4B RIPK3 NQO2 SCN9A HMOX1 CA12 KCNK9 CFD PLK1 CYP19A1 BRD3 RIPK2 AR RAF1 ATP1A1 CACNA1B CAPN1 GPR139 HRH4 CDC25A PDE1C P2RX7 CREBBP CDC25B FLT4 PDE1A ATP12A PLA2G1B CDC7 FLT1 SCN5A HRH3 EPHX2 PDE3A MMP13 JAK2 AKT1 IGF1R HTR6 FAP TGFBR1 JAK1 MAPK3 PLA2G2A CTSB KCNA5 KNG1 GLRA2 SLC6A4 BRD4 LRRK2 PGR SOAT1 AVPR1A MTNR1A SLC6A3 MTNR1B KDR GRM5 EGFR CA9 CNR2 HCRTR1 MAPK1 CSF1R MAP2K1 CNR1 EPHB4 PARP1 GLRA1 ACHE CTSL RPS6KA5 FADS1 ALPL HDAC6

Column: DataSheet1.xlsx-3β-acetoxyatractylone-Unnamed_1
Genes (97): PRMT3 PFKFB3 MAPK10 SCN9A SLC6A9 ALOX5 AKT1 TSPO CSF1R S1PR3 CTSL CCR2 PDE1C HPGD PDE9A LIPA TNKS2 PTGS1 PYGL OXTR CRHR1 EGFR DYRK1B SIGMAR1 KCNH2 GRM5 PDE4D PIK3CD CCR5 PGR KCNQ2 PRKDC CDC25A CHRM3 PDE3A RHOA UTS2R ESR2 HDAC1 PRKCQ S1PR1 TBXA2R ESR1 BRD2 ADORA2B KCNA5 CLK2 LDHA PTGS2 PIK3CB P2RX7 CTSK SLC18A3 PLA2G7 AKR1C3 SHBG CNR1 SRD5A2 RAPGEF4 PDE3B ACHE CTSB PDE7A PRKCD PARP1 CNR2 SLC6A4 ATR NR1H4 CLK4 MDM2 PABPC1 DUSP3 CTSD CTSS HDAC6 CHRM5 AOC3 PDE10A CTSV C5AR1 CHRM1 F10 HSD11B1 BRD4 SLC5A7 PTGES CLK1 SCN5A DYRK1A MAPK8 SRD5A1 BRD3 CCR1 NOS2 PDE4B EPHX1

Column: DataSheet1.xlsx-12-senecioyl-2E_8E_10E-atractyl-12-senecioyl-2E_8E_10E-atractylentriol_1
Genes (95): VHL PTGS2 CXCR2 TYRO3 CA12 CA9 S1PR3 PRKCQ CFD PDE5A PRKCH PDE7A BRAF GBA1 ABCB1 HSP90AA1 PYGL TOP1 CDK2 MAPK8 CACNA1H REN AKR1B10 PIK3CG CA2 MTOR CHRM1 MAPK14 PFKFB3 AURKB UPP1 JAK1 MAP3K8 FGFR2 ABL1 PRKCD CCNT1 CNR1 CA1 HRAS PDE3A ALK IGF1R ADAM17 HSD11B1 GRM5 EGFR TNF CCKBR JAK2 MAP3K7 AKR1B1 GYS1 GABRA5 LTB4R PRKDC CDC25B AURKA AKT1 PIK3CD PDE3B PRKCG SLC5A1 KCNH2 FAAH FGFR3 MAPK1 ROS1 PRKCB MET NTRK1 ADORA2B SLC5A2 PRKCE CDK1 PIK3CA FGFR1 ADORA2A KDR ITK KLK3 PIK3CB MCHR1 PLCG1 JAK3 ADORA3 SLC29A1 TRPV1 VDR GCK S1PR1 VAV1 AR SYK TNK2

Column: DataSheet1.xlsx-MOL000022-14-acetyl-12-senecioy-Unnamed_1
Genes (96): SLC6A4 TRPV1 PLA2G7 MTOR MDM2 ADORA1 F2 LCK MET S1PR3 HTR2A CNR2 CDK2 PRKCQ GSK3B JAK2 CDK6 ERBB2 CNR1 CTSL CACNA1H APP AXL MAPK14 HCRTR1 SMO PIK3CA SLC6A1 REN PGGT1B PDE10A PRKCD RORC PDPK1 TSPO AVPR1A NR3C1 PRKCE CSNK1A1 MMP1 PRKCH PTGS2 SYK HSD11B1 PGR CDK5 HSP90AA1 PIK3CB PDE4B ALK ADA PRKCB FKBP5 TACR3 P2RX3 CFD SRC KIF11 PDE3A MAPK1 SLC16A1 KDR PDE7A ESR2 S1PR1 MERTK ABCB1 EGFR MAPK8 PIK3CG BACE1 SMYD2 JAK1 SLC5A1 EZH2 CTSD SCARB1 CCKBR HCRTR2 ROS1 SOAT1 CDK4 CDK9 PIK3CD PRKCG ESR1 HTR2C F2R TYRO3 CDK1 MCHR1 HCK CDK7 SHH OPRK1 PDE5A

Column: DataSheet1.xlsx-MOL000021-14-acetyl-12-senecioy-Unnamed_1
Genes (95): CAPN1 HCRTR2 MAPK1 PIK3CB DRD4 RORC MMP1 APP AR MAPK8 SCARB1 CNR2 CASR ADAM17 CDK4 MAPK14 F2R AURKA PRKCD MAPK9 VDR PDE5A TGFBR1 GABRA5 MERTK IMPDH2 NR3C1 KDR IKBKE PDE4A TYRO3 FGFR1 ERBB2 S1PR3 MAP2K1 AVPR1A PDE7A PDE1A CFD PLCG1 PDE4B MKNK2 GPR88 OPRK1 GRB2 PIK3CG FLT1 AMPD2 CNR1 IRAK4 DRD2 OPRM1 HCRTR1 PYGL OPRD1 FASN F10 PDE10A CTSL CAPN2 CDK6 TRPV1 SLC16A1 REN EGFR MMP13 TBK1 S1PR1 CASP3 CCKBR PDE4C EZH2 MTOR ITK FAP FFAR1 ADORA2A SRC PDE4D PIK3CA AXL HCK NTRK1 CDK2 F2 SYK LCK MET PIK3CD MCHR1 ADORA1 MAPK12 CDK9 P2RX3 ALK

Column: DataSheet2.xlsx-Sheet1-gene
Genes (21): KCNH2 PRKCB CASR VAV1 FAP ITK PIK3CD PIK3CG CA2 CAPN1 RORC NR3C1 PRKCH ERBB2 ABCB1 F2 CDK4 CDK9 FKBP5 FLT1 HSP90AA1
